Paper: PMC9476724
Source: Rummagene, which extracts columns of genes from supplementary tables. Genes are given as human symbols even where the study used another organism, and not in the table's order.

Column: main.nxml--Gene_ID
Caption: PPARG and ALOX5, were found. Information on the 12 target genes was listed in **Table 1**  Information of core targetsAPPLonicerae FlosVEGFAMMP9ALOX5EGFRPPARGCASP3CNR1MPORELAPTGS2ESR1
Genes (12): ALOX5 APP CASP3 CNR1 EGFR ESR1 MMP9 MPO PPARG PTGS2 RELA VEGFA
